Paper: PMC8890870
Gene lists read by software from the paper's tables and supplementary files (Rummagene). Names were converted to human gene symbols, whatever the organism studied; row order is not kept.

Column: OMCL2022-1704172.nxml--Gene_name
Caption: and p < 0.05, Figure 6(g)). We presented 15 differentially methylated and expressed genes (**Table 5**)  15 transcripts of differential m6A modification and mRNA expression in S. aureus vs. conPeak startALKERO1ARYBPSERPINE1HEATR4FBN1CD70LHFPL4KMT2EPRPF38AEXT1RPGRARSIACSS2APC
Genes (15): PRPF38A, SERPINE1, ACSS2, FBN1, ERO1A, RPGR, KMT2E, APC, ALK, LHFPL4, EXT1, RYBP, HEATR4, ARSI, CD70

Column: OMCL2022-1704172.nxml--gene_id
Genes (17): CHRNB1, GLS, STARD7, ADGRE3, DXO, KRT80, FBN1, TRIP11, DSG1, ACP2, PHOSPHO2, PRR29, NTRK1, PSIP1, RAB4B, MYH11, MAPKBP1
